Paper: PMC6399673
Source: Rummagene, which extracts columns of genes from supplementary tables. Genes are given as human symbols even where the study used another organism, and not in the table's order.

Column: pr8b00796_si_001.xlsx-Table_S1-Unnamed_1
Caption: pr8b00796_si_001.xlsx
Genes (80): MYO1G, MDH2, LRRC8D, HSPA1A, LAMP3, FDFT1, PSMA2, DUT, PRDX6, TMX1, PPIB, KIAA0319L, CARF, CSE1L, GRWD1, LRRC8A, TARS1, KPNB1, TNPO1, PDCD6, DHRS7, CSNK2A2, TXNDC5, PODXL, LDLR, CDK6, KRT75, PTPRC, FUBP1, HSP90B1, POLDIP3, CLEC11A, LRRC8C, MAP4, MAN1B1, PEBP1, CORO1A, PRDX2, ANXA11, TREML2, ABCD3, RPN2, ARCN1, TNFRSF8, PNP, CLTC, ERP44, WDR1, LCK, ECH1, VRK1, CLIC1, HEG1, CACYBP, RPA1, GNPTAB, DPYSL2, PCMT1, RAB21, EVI2B, LRRC8B, FKBP4, PDIA3, ZAP70, PTPRCAP, PSMA5, CAPZB, SPN, PLEK2, PSMA4, TALDO1, KRT36, TMPO, UBE2N, SEMA4D, DLD, IPO7, G3BP1, PARK7, ALB

Column: pr8b00796.nxml--gene_name
Caption: on CD45 and CD43 (Table 1) with peptides containing a maximum of four HexNAcs (**Table 2**)  Identified O-Glycopeptides from MGL-Binding Cell-Surface Proteins in Jurkat CellsaLAMP33SPNPODXLEVI2B4SELPLGPTPRC1SEMA4DTREML2TNFRSF8TFRCCACNA2D4GLT8D1LRRC8D
Genes (13): LRRC8D, PTPRC, TREML2, SELPLG, TFRC, PODXL, CACNA2D4, LAMP3, EVI2B, TNFRSF8, SEMA4D, SPN, GLT8D1
